Gene lists read by software from the paper's tables and supplementary files (Rummagene). Names were converted to human gene symbols, whatever the organism studied; row order is not kept.

Genes (1465): MYOM3, ST6GAL2, CYP3A4, SPINK4, SCNN1A, RALYL, DNAH3, COL6A1, CPLX2, GNG11, C15orf62, WFDC10A, ZNF688, ROBO2, COL11A1, ATG9B, GABRG1, GLDC, AGBL1, C20orf204, GOLGA7B, SLC34A1, CD163L1, MYO18B, CACNA1H, FUT9, MT1X, OR4K2, SCAP, POU5F1B, DYNLL1, GLB1L3, RPS10, FCMR, ABCC12, DUOX1, MSR1, COL4A6, TEKT5, KREMEN2, REXO1, SPTBN4, UQCRH, HOXB9, RBM11, CECR2, TIAM2, TMA7B, LARP1B, EPS8L1, FHL1, OR2T6, OR4D2, RASGRP1, PLEKHG1, PLEKHG6, SYNE3, TSPO2, ARTN, KLK2, NECTIN3, PAPPA, SHOX, SIPA1L1, SERPINB11, GUCA2B, ACSM2A, CFAP100, ALOX12, LRRC74B, MNMIP1, TLN1, GRM5, STK40, PLA2G7, TAFA5, GRTP1, SRCIN1, KCND1, ABHD4, FAP, ERMAP, RPP25, PLXDC1, GRIN3A, RNF225, LRRC36, LRRN3, ATOX1, TUBG2, WNK4, PRSS53, PNP, ADAMTS6, MGAT4C, EGFR, LY6D, PIH1D2, PCDH7, CYSRT1, SHANK2, PLOD2, LDLRAD4, TRAPPC3L, PPP1R13B, MYH1, ZSCAN29, ENDOD1, FAXDC2, GLYCTK, SLC1A1, ARHGEF37, KCP, PRPF19, GPR55, CLTB, CACNA1D, JMJD8, PIP5K1C, ECM1, RELT, EFL1, SLC18B1, L3MBTL4, GPRC5B, ETV5, UROS, CNTNAP1, GASK1A, MPPED2, EDAR, OR5A2, TBX3, RELCH, TREML1, SLC1A2, COL7A1, TESK1, TRMT9B, SLC19A3, TSHZ2, TMEM132D, ROMO1, KMT2B, PODXL, NMNAT2, CDH11, CDKN2B, FOXP2, SERPINE2, TENM4, PHOX2B, LRGUK, TMEM40, DACT3, LAMA1, NCKIPSD, ST8SIA2, XDH, CD5, CRTC3, PKP3, HMCN2, SCFD2, BEND4, TAS2R46, SEMA6D, CFAP65, TMEM74B, COL11A2, JAM3, STAB2, CXCL3, ST6GAL1, GAS2L1, SLC5A2, PHF2, CTNNAL1, NLRP14, CTSV, SLC4A11, ZNF454, ODC1, KCNQ5, HAGH, SSX2, ARHGEF11, HRG, GLYATL1, VSIG1, PTPRF, CD6, PFDN6, IGDCC3, DNAJC5B, CISH, TST, PRSS3, CBX7, DCLK1, CTNNA3, ST8SIA3, RAB43, ABCA12, LHX4, ERGIC1, LETMD1, SCYGR8, UBP1, RASSF8, ABCA8, MGAT3, GADL1, PPP2R2C, PHACTR3, PGA3, NRXN3, ARHGEF4, RPTN, NUDT6, DAW1, GYPE, CADM2, TTC39A, TMPRSS4, STMN4, IFITM10, ZFYVE28, RPE65, THAP11, SCN5A, SIGLECL1, RBM10, TSPAN33, ITGA2B, CORIN, REV1, SPEG, PNMA2, PRDM16, H2BC26, ABLIM3, TCF3, NTM, LPAR5, HUNK, TBX18, HBG2, IL17RB, ATP1A2, TOP1, SPSB1, RPL22L1, LRCH4, CPEB3, KLF12, SLCO2A1, MACC1, KLHDC8A, AGPAT4, ACADS, CLVS2, SLC36A2, RIMKLA, LMBR1L, IGDCC4, PXYLP1, CLIP2, PCDH15, CELF4, CFL1, PAX9, DRP2, TIMELESS, GNAZ, CDKN1C, USP31, CUL9, PCDHGB3, LRIT3, SLC6A15, CD151, MMP16, CHST9, FGFR1, LAMA3, EBF2, SMC1B, CLEC2L, TNN, FAM227B, DNAH2, PSME4, LRP1B, UNC80, DEF8, RNF222, CDH18, BCL6B, ALDH5A1, OR52E4, SIM1, COL27A1, SAP18, HPN, RORA, TAF10, BEGAIN, PLIN1, PRKAR1B, PROS1, UQCC5, PEAR1, LAMB2, PLXNA4, TG, ANKRD17, OR3A2, SAMD1, VTN, TNS1, CSTL1, NRK, NPY2R, TMEM82, NPTX1, KATNAL1, TMEM132B, KMT2D, RPL18, IRX4, H3-4, TNFRSF21, GALNT12, H4C8, PTPN3, PVALB, PRUNE1, SMOX, ANKEF1, SYT13, TRIM42, SERPINB13, COPZ2, ST7, RAB11A, IL4R, PROM2, HPD, LIPJ, MCOLN3, PPEF1, SPATA1, KIAA1217, VSTM2A, XKR4, PCED1B, MLH1, OR51C1, TRPC4, TWIST1, B4GALNT1, ZXDC, DKKL1, IGFN1, KLF11, ZNF774, AP2A2, XPO7, NFKBIE, TM9SF3, CCNQ, MLXIPL, KCNJ16, SDR9C7, TMEM182, NFASC, NEFH, NLGN2, B3GNT9, TSPAN12, PRPF39, OR2AG1, MISP, PTPN21, EPB42, SLC6A4, TMCO5A, TLCD3A, STXBP1, NCAM2, MIS18BP1, ADAMTS18, NR4A3, RGS6, DMTN, GGT6, GLI2, RBP3, APOO, TSKS, PHGR1, ROBO1, RASD2, ZFPM2, SLC8A3, HSD3B2, OR6B1, SLC39A4, MOBP, NTHL1, ST18, CPNE5, DNAI3, DTX1, FOXJ2, MORC1, OR2B6, SYNC, WHRN, ADGRL3, RGS17, C22orf31, LINGO2, PXT1, LOC107986837, SAMD4A, PANK1, RNF103, TRPM3, SOX5, ACRBP, HCN1, ACTC1, SEM1, KLHL32, AGBL4, PASK, H2BC6, MALSU1, H3C7, ONECUT2, MYLIP, ERF, DYRK1B, AKAP8L, APCDD1, TMCO2, YPEL3, KCNJ1, FAM180A, CACNA1G, MMRN1, NPY5R, OSBP2, ADAMTSL3, AMBN, CNTFR, VASN, UQCRQ, DUOX2, ACTN2, PRELID3A, RP1, PEX39, ANXA13, SGSM3, MUC5B, ZAN, SIM2, SMCO1, POTEF, EEIG1, CHCHD10, IER3, MYPN, HBQ1, SERPINE1, CXXC4, SEMA6A, MAPK9, PCDHB14, F7, MAPK12, USP53, BRICD5, CDKN2D, TRIM55, NDUFA1, FAM78B, POLR2I, OGT, SCGN, ZNF444, TMEM200C, VGLL3, ALDH1A3, TRPV6, TENM3, FANCE, APOB, NLRP1, GPR152, ISCA1, PLCL1, INO80C, SPTSSB, SCN4A, ICAM5, PPP1R37, CXorf65, COL28A1, ACY1, APBA1, MIGA2, DNM2, RAD21L1, SCART1, ADAMTS13, ITPRIP, TMC1, MPIG6B, PRTG, PTHLH, TMEM171, ATG4D, E2F4, HNRNPD, TAL1, CLUL1, MGP, SCN3B, TEX26, KLHL25, MMP11, FAXC, HYDIN, HBG1, OTOA, H1-2, OPALIN, SYT14, P3H2, PTPRT, ANGPTL3, COL2A1, MUC16, BEST3, NPC1L1, COL9A1, TYMP, SLC24A5, NOP53, SOBP, RIPOR3, ITGA8, ASIC1, VAV2, IHO1, MUC19, NOX4, CHRNA2, PRRT1, RAPGEF1, PTPRM, SLIT3, KCNB1, EGFLAM, NRXN1, NDUFAF8, NUP210L, MYO10, LRIG3, FBXW12, BRSK1, MAN1A1, MISFA, GRIN2B, RHAG, RGS11, CAMK2D, AKR1C8, RGS7, FTCD, CRABP2, PLEKHH1, UPB1, NKAIN2, EPB41L4A, ADAMTS12, ZMYND12, MRPL27, SLFN14, ARMC9, CFAP46, RPA1, MIS12, ACKR5, SEC14L5, MAGI2, CA3, HBM, ARID4A, H4C6, NPRL3, GZMK, OR4N2, RHCG, CHRND, PCSK2, SEZ6L, PRKG1, ASPG, CNTN1, C8orf34, HSD17B8, MIB2, MMP28, HHIPL1, IGF2BP3, TCF21, CARMIL3, LAMC3, RFTN1, NFU1, OR10H5, NCKAP1, CCNY, HMBS, DCST1, PLEKHH2, FXYD3, ZNF846, SLC12A1, TMEM132C, SP7, TXNL4A, BAG3, RBPJL, PRCD, STAC2, FBXW9, TRIB2, AKT3, ADRB3, CXCL5, HOXD10, FITM1, ETNPPL, H2BC13, POPDC1, HIVEP2, VEGFC, PCSK5, PGRMC2, ZCCHC14, EPHA5, KCTD9, AHNAK2, HEG1, ASAH2, USP12, TENM1, ZNF483, SYT12, CPOX, PLP1, KCNA3, EVL, OR2M3, NOTCH4, RD3, NTRK3, TRABD2B, ZDHHC22, ANO1, STXBP4, SALL2, C19orf67, FGF13, CCDC83, ADCY10, SCIN, VSX1, GDPD3, ACAD9, SPX, OR56B1, ASXL1, OPRM1, KCNJ9, CYP4Z1, VOPP1, HBD, LDLRAD2, SPDYC, TMEM107, ACVR1C, NKX2-5, ESPN, TSPAN19, TRAPPC2B, CNTNAP5, PCK2, MAPK8IP2, GADD45G, P2RY12, ANK2, LRRC46, INSM1, PKHD1L1, OR8J2, MEPCE, TMEM26, MBD6, PPP1R3G, MYO3B, PCDHA10, SLC9A4, SYT8, MRPL55, LRP4, RUSC1, CRIP3, LAMP5, ASB15, COL8A1, RPS16, LMOD1, USH2A, NCKAP5L, CCHCR1, PLEKHA8, FASTKD1, BMF, AKAP19, LEF1, PSG4, AFAP1L2, PEG3, DISP3, CLEC14A, ZNF384, OR6F1, IGSF5, SORCS1, PLEKHG4B, B4GALNT3, CASR, KLRC4, C16orf82, CCDC187, ZBBX, TGFB1I1, SCGB1D2, SYT5, NEURL4, ASZ1, CHL1, CYB5R2, KLF2, EPN3, PPAN, GRAP2, CMKLR2, CYLC2, HDHD5, HEMK1, COL3A1, RPL37A, EPHA1, GNA12, NOX3, MBD2, MTMR7, MUC17, AMH, SPARC, SREK1, AGPAT1, PPP6R1, RPS21, CTNS, CSMD3, PCDHB16, KGD4, MLPH, TAX1BP3, MZT2B, RABGAP1L, DNAJB2, FAT3, PCDHGA11, FCRLA, CEP95, H2BC7, FOXO6, AQP2, WDR93, RNF26, SIAH3, ITGBL1, ALDH1L2, TSR3, SMARCD1, RFESD, EMC9, SLC24A2, CSF1, RCAN1, CD28, OR11G2, TYMS, SELP, CD226, TUBB8, KLHL11, SACK1A, SLC6A7, FSTL1, ELMOD3, TGM3, RELN, KRT2, UBE2QL1, CNR1, CA12, TMEM100, MUC1, ELFN2, CAPN13, INPP4A, CYS1, OR4D1, NDUFB6, BRSK2, SLC9A1, WDR27, EXOSC7, REG3A, PLEKHM1, PTCHD1, FSCN1, GABRB3, ANKRD31, MTHFR, PATE4, LARGE2, HBZ, ZNF185, AP3B1, LSM5, DNAH9, PRKACG, GOLGA6L10, ARMC3, ADPRHL1, PSD3, SLCO1C1, RGS10, SLC2A1, NPAS3, H2BC10, DUSP8, DGKQ, ILRUN, FRG2B, GMPR, SNX22, SDR16C5, ADGRG7, ENGASE, MCC, ANKRD6, ASXL3, SLC30A8, MT2A, ZNF683, MECOM, MSTN, FMO1, SMIM35, GRIA4, ME1, B3GNT2, RECQL4, DNAH6, GTPBP6, ZDBF2, METTL4, PIGR, HMCN1, SLC35D2, ARMC12, ADCYAP1R1, BIN1, SYNGAP1, CELSR2, ABCC8, FAM135B, SLC22A8, ACYP1, SLC13A5, CETN3, MACROD2, PLCH2, GBGT1, KIRREL1, C1QTNF3, H4C4, PYGM, CHRDL1, SLC14A2, PLCG1, FGF23, IL20RA, STMP1, RIC3, DNAJC5G, OR8D1, TPD52L1, PTPN18, GRIK3, H4C11, RCAN2, ASAP3, RAB30, LPAR1, TP53TG3D, RASGEF1A, COL19A1, CRISP1, FAM229A, ECHDC3, GLI3, LRTM3, GPNMB, WNT7A, ATRIP, CDH1, GJD2, HTATIP2, LAMB3, NPY1R, NRCAM, DUS1L, CD3E, NEUROD2, BOLA2B, KCNJ3, RALBP1, CRTAP, HAPLN1, ATXN7L1, OR52N5, AK5, PCYT1B, MMAA, DONSON, ELOVL6, MDFI, H2AC4, IGLON5, LYL1, TNNI1, CUX2, FARP1, HBA2, TAF5L, TBXT, ANKDD1B, CRAT, HGD, SLAMF1, FCRL1, DNAAF8, SLCO1A2, CACNA1A, NCKAP5, TIMM8B, PCNX3, SETD1A, ZNF580, TMEM184B, ESRRG, INKA2, H2BC5, SIGLEC1, UBE2U, DENND5A, MSANTD2, MBNL3, PAH, AXL, OPA1, FSIP2, ADAMTS9, ABCC9, NDOR1, GREM1, GCG, DRC10, GPAT2, LFNG, LENG8, RALGPS1, CPNE6, SLC17A4, CCDC190, KBTBD8, MSL3, NKD1, GABRD, PTCH2, SLC22A7, MAP1A, CCDC88C, SLC17A3, LIN7B, PHYHD1, ATP2A1, EBPL, ERBB2, SYT6, PTCRA, CRP, CFAP74, UBA2, ACCS, RNF214, AHRR, CEMIP2, VWA5B1, EVC2, SPIRE2, NFIX, ACTR3B, MICALL2, GRM4, APOBEC3H, SPTA1, DRC11L, SBK3, MYBPC2, GTF2H5, EFCAB13, LMCD1, TFAP4, NASP, UGT3A1, PARVA, UBE2T, UNC45A, CSKMT, CSMD1, ATP10B, CAPN8, VARS1, MISP3, ADGB, RGS8, SFN, BTBD1, GP6, SPTB, VIL1, UBAC1, C3orf52, MPP4, TRIM31, RET, BHLHE41, SHANK1, WNT4, PRDX6, DDN, RNASE1, FER1L6, DHRS2, TLCD5, PKD1L2, RING1, TGFBI, NDUFAF3, BAZ1B, WNT10A, PHETA1, ROBO4, ATF4, OR2L2, C17orf67, FSD1, ZNF470, HACE1, NTRK2, RELL1, SWI5, GP1BA, NDUFB3, RANBP9, TRIM15, TMEM79, PERM1, ZSCAN4, SPACA6, GPR26, NPTN, OR1I1, FBN3, COL16A1, REELD1, GSTM3, NRL, CCDC33, CDC42EP2, LTV1, MDC1, TNNT2, NDUFS5, CDHR1, GJA4, C10orf53, OR4F15, OR10J1, LMO3, BMP4, FRMPD2, TP63, TNXB, OR2A7, CBX4, PDPN, CLCN3, PAX5, DRC7, CACNA1C, DCT, GALNT5, DAP, IFI27L2, CSPP1, CDH7, TGM2, SMTN, STAG3, FER1L5, GUCY1A2, TGM1, THSD4, TRPC6, MYO16, PAX1, SLC25A48, GGA2, INAFM2, PABPN1L, ENTPD3, TTLL7, ABCC3, DOCK3, PIWIL2, ATP8B2, FAM13C, SLC26A3, SLC22A5, USP54, AQP7, GABRG3, KIAA0753, PHEX, ANKS4B, SRPX2, BMPER, SPANXN1, PFKM, MUC3A, SEMA5B, ABCB6, TNR, FBXL17, RUNX1T1, PPM1N, RAB6B, OR51I2, ITPKA, CDYL2, RIMS2, OTOGL, KCMF1, MGAT4B, ANKRD2, CSMD2, GRIA3, LAMA4, ERFE, CELSR1, CXADR, BMP5, HECW1, RNF152, CCDC62, XK, PDLIM3, HKDC1, ZNF99, SLA2, NCS1, DPYS, SYT9, TSPYL5, FAM186A, SPRY4, EGF, EFHB, GUSB, HHIPL2, NPIPA1, RERG, NOVA1, C4orf17, KCNH2, NENF, GNAO1, FCHSD1, BTNL9, ITIH2, CCK, APOE, SPHK1, PRDM6, H2AC11, SOWAHA, STRIP2, LIPA, ENO2, GPX6, GUCA1C, CNTN2, C19orf18, NT5C, KLK13, SASH1, CENPW, CEP131, CCN6, PABPN1, H2BC11, PIP5K1B, ELAPOR1, ANO6, IL36R, ZNF536, SPATA45, AKR1C4, TSHZ3, KLHDC8B, LHX1, SNAPC4, ZNF784, LRBA, ZNF358, HPX, RYR2, FAM149B1, GFRA1, IRX6, MN1, ATP13A5, RAPGEF5, MORC4, ERBB4, GALR1, TSPAN7, TIMM10, VPREB3, MED15, ABCD1, H2BC17, PER1, SUSD4, ERVMER34-1, SGCD, GSG1, FOXI2, CDC34, TMPRSS6, CKMT1B, CRADD, SLC6A2, JADE1, REEP1, ROR2, TBX1, SIPA1L3, PPP1R14B, OR7A10, PLIN4, ERICH6B, MASP1, COL6A5, PGR, AR, CCDC185, LSM14B, FRMPD3, CFAP20DC, DIPK2B, DGKG, MPL, GEM, ZFHX4, KIF9, SKI, SLC18A2, WNK2, SLC22A6, LHFPL6, ENPEP, NAP1L5, ADAMTS16, MUC6, NANOS1, RNF31, AMOTL2, KCNE5, GSDME, CDH8, GADD45B, MFSD6, FOLH1, CD40LG, XAGE2, HOXA2, TRPV4, CHST2, CDKL5, LARP1, SULT4A1, TMEM140, CAMK1G, PROB1, AFG2A, CALHM4, AFDN, IMPG1, TAOK1, DGKI, ARHGAP29, NRGN, STAT5B, KCND2, CLDN11, SLC9C2, SREBF1, AQP1, CD8A, ETV1, ACTA1, SPATA31H1, TM4SF5, TRDN, ILDR2, TBC1D16, YOD1, ITGA11, KIAA1549L, RBMX2, SULF2, PCDHA4, DPCD, SERPINA4, MAP3K14, CTC1, ATP9A, VCAM1, GABRE, EVA1A, PIK3IP1, PRSS8, SACK1G, ZBTB39, CLCN7, OTUB2, PIGO, A4GALT, SHLD1, GABBR2, MTMR11, IL34, AFAP1, SUSD5, IQCF3, TP53BP2, LEFTY2, UNC79, ENKUR, RHBG, KRT78, COL6A3, FAT4, HIKESHI, H3C8, MSH6, RASGRF2, PCDH1, CNTN5, HS3ST1, ZFP37, OR5M1, GRIK5, ADGRF3, HES2, KCNK17, ZAP70, HEPHL1, RILP, PPP1R1C, PRR5, MEGF10, NFIB, ACTG2, PCLO, PROSER2, RHOJ, KCNH7, TDRP, KSR1, PKHD1, GRID2, NSMCE3, HYCC1, DLX2, SMAD6, ZBTB22, CORO2B, PHF13, NACAD, SLC38A4, SHANK3, DYNC2I2, GAD1, OR4N5, FAM110C, CCDC181, TACC2, KCNK10, NRP2, C1orf198, KIR2DL4, COL5A3, FLT1, ACAN, CEPT1, CBLL1, EPB41L1, CYP19A1, ATF3, PAX4, GABRR3, PAMR1, DLX1, RGS18, ZNF628, DUSP22, PPIF
Column: 12967_2021_3041_MOESM2_ESM.xlsx-up-ID

Genes (1468): ROBO1, PEG3, CDC34, RGS6, SYT6, SHANK2, FBXL17, PTPRT, PCDH15, NT5C, STK40, NDUFAF3, SPARC, ROBO2, RCAN1, UROS, TYMP, FOXO6, HTATIP2, NDUFAF8, SPHK1, REXO1, RALBP1, TMPRSS6, ITGA2B, BRICD5, SMAD6, GUCA1C, SYNE3, PLCH2, GPAT2, PLEKHG6, OTOA, CENPW, ERFE, NCKIPSD, SALL2, OR2M3, KCNJ1, HSD3B2, CHRDL1, PFKM, UBP1, STMN4, TMEM171, FGFR1, SLC18B1, DISP3, NBL1, GPNMB, OR8D1, HACE1, DUOX1, DENND5A, ARMC9, KIAA1217, INPP4A, CUL9, TM4SF5, GCG, SCGB1D2, TTLL7, FBXW9, F7, ACKR5, PLOD2, RBPJL, SLC5A2, ATP10B, SLC38A4, KCNK17, CAPN8, FER1L5, GPR26, ITIH2, TACC2, NCKAP5L, IGF2BP3, DUOX2, CISH, NCKAP1, ARHGEF4, HYDIN, STAG3, TSPAN19, RPL37A, PCDHA10, MMRN1, FCMR, SKI, TNNI1, NFIX, CACNA1G, SYT8, EPB41L1, SUSD5, ARTN, DACT3, GRID2, TG, AKR1C4, CNTFR, GRIN3A, NPRL3, SYT9, TUBB8, GRIA3, PLP1, COL6A1, RALYL, MFSD6, C17orf67, CBX7, MIS12, C1QTNF3, ELMOD3, LAMB3, PDPN, INSM1, STXBP4, EVC2, CHRND, TCF21, RAB43, JADE1, MSANTD2, EFCAB13, CSPP1, PHF13, SLC17A4, DEF8, H1-2, AGBL1, SPTB, C16orf82, CYLC2, DYNC2I2, KCNH7, YOD1, PPP6R1, SPATA31H1, MLXIPL, BOLA2B, TMEM40, COL3A1, AFAP1, LRCH4, ABCC8, KCNJ3, IER3, ADGRF3, NPAS3, CCDC33, ST8SIA2, THAP11, PIP5K1B, TMEM200C, OR4F15, IHO1, MTHFR, COL4A6, CBLL1, FANCE, SYNC, COL2A1, GPX6, LRBA, NOX3, PPEF1, ABCC12, GPR55, TMEM182, MACROD2, SMTN, CACNA1A, CTC1, RASGRF2, CDH1, DDN, ADAMTS9, STRIP2, SRCIN1, PPP1R1C, NCAM2, EFL1, SIM1, NRK, AP3B1, LRP1B, ETV5, GREM1, YPEL3, ST18, POTEF, AGPAT4, TSPYL5, BHLHE41, AFDN, DNAJC5G, PCDHGA11, ABHD4, CD40LG, PPP2R2C, RD3, MLH1, LINGO2, ME1, B4GALNT3, HBM, IFI27L2, PXYLP1, OR10J1, TRIM42, LEFTY2, KMT2B, OR2B6, USP53, CADM2, GUSB, RFESD, PLEKHH2, OR4D1, NTM, PERM1, EBF2, SLFN14, GAD1, LDLRAD2, ITGA8, KLK13, P2RY12, CEP95, RPS21, RASSF8, ADAMTS12, LIN7B, SEC14L5, NEUROD2, RELT, IL17RB, COL6A5, PTHLH, DNAJB2, UQCRQ, LAMB2, GRIA4, LHFPL6, RNF152, CDH8, GUCY1A2, SPSB1, SPTBN4, MGP, SYT14, PTPN18, PRKACG, PTPN21, TAX1BP3, ADAMTSL3, ST6GAL2, CSF1, HAGH, SLC35D2, PKHD1, VSIG1, MAPK9, CSMD1, PROS1, SREBF1, TOP1, HSD17B8, FAM135B, PIGR, CSMD3, EXOSC7, ANKEF1, COL19A1, LHX4, MYH1, MYO10, CCN6, FXYD3, BEND4, PRELID3A, POPDC1, HOXB9, CYP4Z1, HMBS, ICAM5, H3C7, ZNF846, PSD3, PGRMC2, MCOLN3, MORC1, TRPC4, PLEKHA8, FLT1, CAMK2D, DPCD, RNASE1, PHOX2B, APOB, CLEC2L, PCDHB16, KRT78, CA12, CKMT1B, IL34, OR2T6, INAFM2, HHIPL1, NOP53, SLCO1A2, TRPV6, SPDYC, DUSP8, EPB42, LDLRAD4, OR4N2, PRSS8, PNP, PCK2, REELD1, CXorf65, KLHDC8A, ANO1, NRP2, PDLIM3, ZBTB22, ETV1, HPN, SYNGAP1, MYPN, SACK1G, ONECUT2, TMEM74B, ASAH2, TPD52L1, CXADR, PIH1D2, ZBTB39, TRIM15, ENKUR, H3-4, CACNA1H, EEIG1, ATF4, GJA4, TMCO5A, USH2A, ABCA12, FRMPD2, H4C6, GABRD, MGAT4B, VASN, ATP1A2, VAV2, CNR1, DNM2, TRPC6, SGCD, SIGLEC1, SLC22A7, BRSK1, PCSK2, PMS2, TRDN, RBP3, OR11G2, BTNL9, PHYHD1, LRRC46, CYP3A4, ATOX1, SCN3B, LAMA4, CUX2, SLC25A48, MED15, SPATA45, RASGRP1, CLEC14A, ASB15, SLC34A1, FASTKD1, TMPRSS4, MPP4, FRG2B, CXXC4, PLA2G7, KCND2, TRABD2B, FCRLA, GJD2, BTBD1, HBD, PKHD1L1, MICALL2, TAL1, ASXL1, GRM5, RYR2, KIR2DL4, CEPT1, CD163L1, MAN1A1, SERPINB11, GALNT12, CYB5R2, ACTA1, CD3E, EBPL, WFDC10A, EMC9, ZSCAN4, COL27A1, PTPN3, GEM, ADPRHL1, OR3A2, DRC10, LIPA, CXCL3, SEMA6A, MAGI2, LRGUK, CCNY, NTHL1, HDHD5, CHRNA2, TAS2R46, PPP1R37, MALSU1, FCRL1, PCDHB14, UGT3A1, H2BC13, DRC7, COPZ2, PRR5, ESRRG, CDYL2, PCLO, UQCC5, MLPH, DNAH9, KCP, MT-CO1, RANBP9, PSG4, FARP1, CCHCR1, MT-ND4, SFN, L3MBTL4, SHANK1, PRSS53, GASK1A, RHAG, NPIPA1, NTRK3, LAMA3, NKD1, MT-ND4L, KCNK10, ITGBL1, CLDN11, DOCK3, PRDM6, CCK, GLYATL1, ABCA8, GRTP1, NRCAM, UNC80, EVL, ZFPM2, MYO18B, PROSER2, MMAA, MUC17, SLC6A4, KLK2, RPL22L1, TNFRSF21, SCAP, TFAP4, TRPM3, CFAP74, MEPCE, ELFN2, SAMD1, RHCG, ACCS, ANK2, KCND1, KCTD9, EGF, KCNQ5, DNAAF8, RORA, MECOM, PPIF, PLCL1, AKAP8L, RECQL4, PVALB, HPD, IFITM10, AHNAK2, ZNF628, PHETA1, KCNJ16, SCNN1A, IL4R, RNF103, SRPX2, ATP8B2, SLCO1C1, HEMK1, STXBP1, SDR9C7, MAPK8IP2, SWI5, TENM1, ATP2A1, COL16A1, OSBP2, PTPRM, LRRN3, ERGIC1, LSM14B, CETN3, PCSK5, XPO7, FAXC, CDKN2B, CLVS2, THSD4, ARID4A, HIVEP2, IGDCC3, H4C4, CRTC3, CDH11, MGAT4C, PKP3, ADGRL3, ETNPPL, PRUNE1, ELOVL6, TMEM26, HBG1, SPATA1, MNMIP1, APOBEC3H, WNT4, PXT1, TIMELESS, TNR, PRCD, FGF23, IL20RA, EGFLAM, GGA2, TNXB, SLC22A6, DMTN, ACTC1, BMPER, INO80C, BEST3, ENTPD3, PHACTR3, CPNE6, FCHSD1, ZNF580, ZNF358, WNK4, MDC1, GUCA2B, CCDC62, ZSCAN29, PRSS3, SLC9A4, TP53BP2, PRPF19, LYL1, GTF2H5, BMP4, HBA2, SHOX, PHF2, VPREB3, DLX2, LENG8, COL11A2, HNRNPD, RIPOR3, PHEX, PTCHD1, SIPA1L1, FSTL1, FUT9, GABRG3, NRGN, AR, ERICH6B, FOXJ2, NFASC, CNTN2, TGM3, ZNF774, ST8SIA3, MYO3B, C8orf34, SCGN, ACSM2A, RPP25, SMARCD1, CD28, SEM1, ANO6, FSCN1, BEGAIN, MIS18BP1, CARMIL3, SPINK4, ACVR1C, KCNH2, OR5A2, SLC30A8, AGPAT1, UBA2, TGM2, KLHDC8B, ACTR3B, SCART1, H2BC5, WDR93, USP31, ALDH1A3, OR2A7, CEP131, IMPG1, ZNF683, NECTIN3, TAOK1, BMF, H4C11, MPIG6B, PPP1R13B, GLI2, ENGASE, HUNK, RPTN, SLC24A5, PLXDC1, TGFB1I1, ANKS4B, GABBR2, AQP1, RUSC1, SERPINE2, RNF214, A4GALT, RHOJ, SLC1A2, CDKN1C, LRRC74B, NFIB, AFAP1L2, TP63, HS3ST1, DLX1, OPALIN, NPTN, AGBL4, CALHM4, CLIP2, MISP, NFKBIE, SGSM3, GLDC, NOX4, SMOX, DGKI, KIAA1549L, FAT3, TBX18, ENDOD1, SLC17A3, CPNE5, SCIN, TNNT2, CDKN2D, LETMD1, MPL, REV1, TAF10, DUS1L, MMP16, RPE65, NEURL4, PROM2, EPB41L4A, AK5, E2F4, EPN3, ZDHHC22, GRM4, C15orf62, GYPE, ST6GAL1, SPTSSB, FAT4, TMEM132D, NOTCH4, NPY1R, B4GALNT1, HBZ, MUC5B, EVA1A, INKA2, TRIM55, MYBPC2, FAM227B, KLHL11, OR5M1, MSL3, NR4A3, CCDC190, LRP4, SLC6A15, PRPF39, MORC4, MIGA2, RUNX1T1, MCC, GRIK5, NKAIN2, VARS1, MRPL27, SPRY4, SREK1, TAFA5, JMJD8, PCED1B, HGD, ABCC9, KATNAL1, OR4D2, MACC1, CRAT, NFU1, HECW1, AP2A2, ERMAP, SLC19A3, H2BC17, PLCG1, RPS10, PPM1N, PRKAR1B, TSHZ2, RP1, ACAN, C10orf53, KBTBD8, SETD1A, SORCS1, MSR1, ARMC3, ABLIM3, HPX, COL6A3, UBAC1, ZMYND12, EPS8L1, SPACA6, ZNF483, CRABP2, HEPHL1, DUSP22, ANKRD2, SULT4A1, FAXDC2, CMKLR2, SIAH3, CCDC88C, USP12, GAS2L1, TBXT, ANKRD6, DAP, MUC6, CACNA1D, NDUFS5, SLA2, SIGLECL1, TP53TG3D, CAMK1G, ADAMTS18, CPEB3, DCT, ASXL3, GZMK, HRG, PLEKHH1, CD6, CRIP3, CA3, GPR152, KRT2, DYNLL1, TRPV4, OR1I1, FRMPD3, PPP1R3G, CYS1, RFTN1, PPP1R14B, RGS18, STAB2, BRSK2, MAP1A, PANK1, ADAMTS16, ITPRIP, DIPK2B, DYRK1B, OGT, PRDX6, TRIB2, ATXN7L1, FBXW12, PCNX3, PCDHA4, COL7A1, CDKL5, RPL18, KLHL32, GTPBP6, WNT7A, OR51I2, SLC4A11, TSKS, MISFA, C22orf31, POLR2I, RGS10, PAX5, MSTN, FITM1, CFL1, PLIN1, EPHA1, PROB1, AKT3, SLC18A2, TSPO2, PYGM, TST, OPA1, TBC1D16, RELL1, SEZ6L, MRPL55, RABGAP1L, KCNE5, OR52N5, NACAD, FGF13, ILRUN, SPX, ZNF470, RNF31, PAX1, PIWIL2, CECR2, SEMA5B, NCS1, ZNF185, RNF26, CDHR1, PEAR1, DHRS2, CRISP1, TMEM140, FSD1, PCYT1B, ZCCHC14, KGD4, ABCC3, ATG4D, FBN3, FAP, RNF225, GSDME, PARVA, DNAH3, RIC3, NDUFA1, UBE2T, ZFYVE28, ANKDD1B, H2BC11, RNF222, ZXDC, GALNT5, RIMS2, HYCC1, COL5A3, HIKESHI, SUSD4, C19orf67, ARHGAP29, GADD45B, MISP3, TCF3, MTMR11, RGS7, WNK2, RELN, NKX2-5, HES2, DRP2, PLIN4, PEX39, SPIRE2, MAPK12, XKR4, VGLL3, TSR3, SLAMF1, ECHDC3, GNG11, SERPINB13, TIMM8B, GBGT1, ZAP70, PNMA2, CCDC185, MPPED2, TEKT5, DTX1, FOLH1, NPY2R, DONSON, BMP5, LARP1B, B3GNT9, HAPLN1, C3orf52, PIGO, EFHB, RGS8, ANGPTL3, ACAD9, IRX4, FMO1, ACY1, MSH6, TMEM82, GRAP2, TLCD3A, SHLD1, NCKAP5, CRADD, GNAO1, ESPN, MDFI, NLRP14, UBE2QL1, GADL1, PKD1L2, TGM1, RPA1, CTNS, PCDH1, XAGE2, CRP, LMCD1, CELSR1, ACRBP, CSTL1, TNN, SYT12, TMEM79, KCMF1, FAM13C, OR10H5, OR4N5, WHRN, TNS1, ADAMTS6, ELAPOR1, DGKG, MT-ND5, MYLIP, LTV1, RBM11, TYMS, LPAR5, ATG9B, SIM2, PLXNA4, TENM4, TSPAN7, TSPAN12, SACK1A, HBG2, PFDN6, STMP1, CHST2, ZAN, DNAI3, HMCN1, SLC12A1, ACADS, ABCB6, ADCY10, CDH7, POU5F1B, TMEM184B, C1orf198, RHBG, VWA5B1, HBQ1, PCDHGB3, NRXN1, ENO2, LARGE2, COL8A1, RPS16, RASD2, SASH1, ASPG, SCN5A, FAM78B, LEF1, NDUFB3, SMIM35, SCFD2, OR6B1, ZNF99, TRMT9B, TM9SF3, FSIP2, COL11A1, COL28A1, WDR27, SOWAHA, KLF11, LY6D, PRRT1, SULF2, LAMC3, JAM3, PIP5K1C, CFAP100, CORIN, MUC19, NUP210L, ACYP1, ZFP37, CLCN7, TBX3, PIK3IP1, ASAP3, CSMD2, GRIK3, SHANK3, UBE2U, KCNB1, GNAZ, SLC2A1, LHX1, CD8A, OR2AG1, ATP13A5, PLEKHM1, ANKRD31, RAB11A, EPHA5, KIAA0753, AMH, IRX6, MOBP, NLGN2, CNTN5, B3GNT2, RGS17, RAB6B, KLF2, AKAP19, KLHL25, TRIM31, H4C8, ROBO4, APCDD1, TLN1, NRXN3, PRKG1, RIMKLA, RGS11, NLRP1, TRAPPC2B, SERPINE1, OR8J2, CSKMT, FAM186A, SLC22A8, DNAH6, STAC2, GOLGA6L10, NMNAT2, TSPAN33, SSX2, ILDR2, AMOTL2, FAM180A, FER1L6, COL9A1, BIN1, CTSV, TXNL4A, NUDT6, ERBB2, TLCD5, AMBN, SELP, RAB30, CACNA1C, CPLX2, GABRG1, GALR1, ASZ1, PABPN1L, GABRE, ARHGEF11, AQP7, PAPPA, LARP1, BAG3, APOO, CHST9, VOPP1, RBMX2, TMEM132B, ROMO1, SMC1B, ATP9A, LFNG, FHL1, ERF, ATF3, C20orf204, MBNL3, SOX5, SLC9A1, NPY5R, PLEKHG4B, SOBP, ACTN2, CAPN13, OR6F1, CBX4, ZBBX, CNTNAP5, CRTAP, MIB2, ZNF688, TSHZ3, HHIPL2, GSTM3, SLC6A7, TDRP, ASIC1, AFG2A, TRAPPC3L, VCAM1, ANKRD17, GPRC5B, MMP28, DCST1, EGFR, KREMEN2, OR7A10, NAP1L5, TMEM100, CYP19A1, ERBB4, MBD6, SEMA6D, UNC45A, GFRA1, GSG1, TUBG2, MT-ATP8, KIRREL1, RALGPS1, VEGFC, RAPGEF1, CXCL5, ENPEP, CNTN1, MT2A, CCDC181, GDPD3, LMOD1, TESK1, SLC22A5, NASP, MBD2, ALOX12, ADCYAP1R1, ST7, FOXP2, SLC8A3, AKR1C8, P3H2, TENM3, RING1, PTCH2, CELSR2, ZNF784, DRC11L, MZT2B, MUC1, SLC14A2, TMC1, ADAMTS13, LAMP5, C4orf17, REEP1, LRRC36, SPEG, NEFH, DKKL1, DGKQ, ERVMER34-1, MN1, LMO3, KCNA3, CD151, PALM2AKAP2, MTMR7, KIF9, KLF12, VIL1, KMT2D, SAMD4A, GLYCTK, PER1, XK, SNAPC4, SP7, SAP18, GMPR, PAX9, DAW1, FAM229A, AHRR, H3C8, ARHGEF37, MASP1, ITGA11, MGAT3, CLCN3, SLC9C2, CPOX, SIPA1L3, IGDCC4, LPAR1, RELCH, NOVA1, OR4K2, DPYS, CLUL1, APBA1, CDC42EP2, CLTB, OTUB2, ADGRG7, GLI3, DNAH2, PLEKHG1, FTCD, IQCF3, LIPJ, SPANXN1, MEGF10, TIMM10, CHL1, RERG, H2AC11, OR56B1, PTPRF, KSR1, TWIST1, MYOM3, ZNF536, CD226, RILP, SCN4A, STAT5B, NANOS1, NPTX1, TMCO2, RET, SDR16C5, PSME4, ADGB, KCNJ9, SLIT3, ATRIP, OR52E4, KLRC4, XDH, CNTNAP1, MUC3A, CTNNAL1, GP6, UQCRH, ZNF444, HKDC1, LAMA1, PODXL, VSX1, PAH, CYSRT1, NDOR1, CD5, RASGEF1A, GRIN2B, PASK, ZNF454, CELF4, SLC39A4, OR51C1, PHGR1, IGFN1, LMBR1L, NRL, GABRB3, IGSF5, SPTA1, ARMC12, SLC26A3, PRTG, GNA12, ZFHX4, CFAP65, ROR2, HEG1, C19orf18, LRIT3, MT-ND3, ECM1, CORO2B, PGA3, DNAJC5B, IGLON5, PCDH7, HCN1, SLC13A5, GABRR3, FAM149B1, CCNQ, PATE4, LRTM3, CHCHD10, DCLK1, SLC1A1, ACTG2, TIAM2, ZNF384, CTNNA3, GLB1L3, OPRM1, H2BC26, PAMR1, MUC16, NPC1L1, UPB1, WNT10A, ISCA1, RAD21L1, SLCO2A1, TAF5L, PGR, TMEM132C, RCAN2, HOXA2, UNC79, MAP3K14, ANXA13, RAPGEF5, CASR, CFAP46, SYT5, GADD45G, PTCRA, SLC36A2, PAX4, ODC1, MMP11, FOXI2, GOLGA7B, H2AC4, RBM10, SLC24A2, METTL4, ALDH1L2, REG3A, SNX22, OTOGL, ABCD1, PRDM16, PPAN, CDH18, TEX26, TGFBI, AQP2, SLC6A2, CCDC83, LSM5, USP54, CCDC187, ZDBF2, PABPN1, NENF, SERPINA4, EDAR, BCL6B, NTRK2, APOE, TMEM107, CEMIP2, SMCO1, VTN, TBX1, FAM110C, AXL, ITPKA, TTC39A, SBK3, SYT13, BAZ1B, TREML1, LRIG3, NDUFB6, VSTM2A, OR2L2, GP1BA, GGT6, NSMCE3, CFAP20DC, ADRB3, IL36R, HOXD10, MYO16, HMCN2, MT1X, ALDH5A1
Column: 12967_2021_3041_MOESM2_ESM.xlsx-up-genename

Paper: PMC8431913 (part 2 of 3)
